Gene lists read by software from the paper's tables and supplementary files (Rummagene). Names were converted to human gene symbols, whatever the organism studied; row order is not kept.

Genes (30): AKR1C1, ALDH3A2, ATF3, CDKN1A, CDKN2A, CP, CYBB, DUOX2, ECH1, EGFR, EGR1, FABP4, HBA1, HMOX1, IL33, IL6, MGST1, MT1G, NCF2, NQO1, NR4A1, PARP15, PLIN4, RARRES2, SLC7A5, SOCS1, TFRC, TIMP1, TLR4, TXNRD1
Column: 12920_2024_Article_2011.nxml-Table_2-Gene_symbol

Genes (53): ADD2, ALDH1A2, ALPL, APCDD1, B3GNT3, C2CD4C, CA2, CCL21, CD200, CDH3, COL23A1, CRHR2, DUSP4, DUSP5, DYNLT5, EGFR, EMB, EMID1, FAM167A, FAM180A, FGF1, FGFR3, GAL, GALNT12, INHBA, LAYN, LRRK2, MMP3, MSX2, NKD2, NOTCH3, NPTX2, NQO1, NUBPL, NXN, PITPNC1, PKD1L2, PLPP2, PROSER2, RASL11B, RIPOR3, RRAD, SEMA6A, SEMA6B, SHB, SLC52A3, SNAI1, SORCS1, SSTR2, TGM2, TMEM71, TSPAN13, UNC13A
Column: 12920_2024_2011_MOESM1_ESM.pdf-0-1036_genes_of_GSE238053

Genes (56): ACO1, ACSF2, ACSL4, ALOX12, ALOX12B, ALOX15, ALOX15B, ALOX5, ALOXE3, ATG16L1, ATG3, ATG4D, ATG5, ATG7, ATP5MC3, BECN1, CARS1, CS, CYBB, DUOX1, DUOX2, EMC2, FLT3, G6PD, GABARAPL1, GABARAPL2, GLS2, GOT1, HMOX1, HRAS, IREB2, KEAP1, KRAS, LPCAT3, MAP1LC3A, NCOA4, NOX1, NOX3, NOX4, NOX5, NRAS, PGD, PHKG2, PIK3CA, RPL8, SCP2, SLC1A5, SLC38A1, TF, TFR2, TFRC, TP53, ULK1, VDAC2, WIPI1, WIPI2
Column: 12920_2024_2011_MOESM1_ESM.pdf-1-564_genes_of_Ferroptosis_Database

Genes (47): ACAN, ADM5, AFF2, APOD, BANK1, C1orf226, CGNL1, CH25H, CKB, COL13A1, CREG1, DRAXIN, DUSP15, ELFN1, ENHO, EPHB1, F2RL3, FCN3, FHOD3, FRAS1, GJA5, GPR4, GRM2, HES4, IER2, IGFBP2, LBP, LRG1, LTF, MGST1, NECTIN2, NFKBID, PRUNE2, RAMP3, RASD2, RND1, SAMD11, SEMA3E, SIGLEC14, SIK1, SSUH2, TAMALIN, TBX2, TMC4, TMEM108, TMEM59L, TNR
Column: 12920_2024_2011_MOESM1_ESM.pdf-2-TSC22D1

Genes (55): ABCC1, ACVR1B, ANO6, ATF3, ATG13, ATM, BACH1, BAP1, BID, CD82, CDKN2A, CDO1, CHAC1, CTSB, CYB5R1, DNAJB6, DPP4, EGFR, EGLN2, ELAVL1, ELOVL5, EPAS1, FADS1, FBXW7, HIF1A, HILPDA, HMGB1, IDH1, IFNG, IL1B, LONP1, LPIN1, MAPK1, MAPK14, MAPK3, MAPK8, MAPK9, MIOX, MTDH, MYB, PANX1, PEBP1, POR, PRKAA1, PRKAA2, SAT1, SIRT1, SOCS1, TAFAZZIN, TGFBR1, TLR4, TNFAIP3, ULK2, YY1AP1, ZEB1
Column: 12920_2024_2011_MOESM1_ESM.pdf-3-SNX4

Genes (52): ADCY7, ADRA2A, AK5, AKR1C1, BCAT1, C7, CHST1, CLEC7A, CLHC1, CMTM8, DLX5, DMXL2, ECEL1, ESPN, F3, FAM135B, FST, GFRA3, GRIN2A, HOPX, HPS3, IGF2, IGSF10, INS-IGF2, KCNK12, LOC102724428, LYVE1, NR4A3, PACSIN3, PCDH17, PDLIM7, PHLDA2, PPP4R4, PRRG2, PRSS35, RASA4, RASA4B, RELN, SCAMP5, SELP, SEPTIN4, SLC22A3, SLC46A2, SLCO2A1, SPRY4, TBXA2R, TFF3, TNFRSF25, TUBA8, VIPR2, VXN, ZNF579
Column: 12920_2024_2011_MOESM1_ESM.pdf-4-NDRG4

Genes (50): ACADSB, AEBP2, AGPAT3, AGPS, AMN, AQP3, AQP5, AQP8, ATF4, BRD7, BRPF1, CDCA3, CHP1, CYP4F8, DCAF7, FAR1, GPAT4, GRIA3, GSK3B, IL6, INTS2, LCE2C, LIG3, LYRM1, MAP3K11, MFN2, MLLT1, MMD, MTCH1, NR1D1, NR1D2, OSBPL9, PEX10, PEX12, PEX2, PEX3, PEX6, PHF21A, POM121L12, SELENOI, SLC11A2, SLC25A28, SLC39A14, SMAD7, TBK1, TGFB1, TIMM9, TSC1, TTPA, USP7
Column: 12920_2024_2011_MOESM1_ESM.pdf-5-PTEN

Genes (50): ABI3BP, ADAMTS16, ADAMTSL2, ADCY8, AKAP6, ALDH3A2, ARFGEF3, ASPH, BMP2, C2CD4B, CASKIN2, CLIP4, COX4I2, CSDC2, DLL4, DMRT3, DMTN, EN1, FBN2, FMN1, FNDC10, FOXS1, GALNT14, HES1, ID3, IL6, ITGA7, ITGA8, MAMDC2, MAP3K9, MT1G, NCR3LG1, NKX3-2, NPTXR, P2RY13, PLA2G4A, PLVAP, PPP1R1B, RASSF9, RGS2, SLC29A4, SLC47A1, SLC4A11, SOD2, ST6GALNAC1, ST6GALNAC3, TESC, TMEM74B, TNFSF15, VAV3
Column: 12920_2024_2011_MOESM1_ESM.pdf-6-KDR

Genes (48): ACSL1, CGAS, CLTRN, CYGB, DDR2, DLD, DPEP1, FOXO4, GSTZ1, HDDC3, IDO1, IFNA1, IFNA10, IFNA13, IFNA14, IFNA16, IFNA17, IFNA2, IFNA21, IFNA4, IFNA5, IFNA6, IFNA7, IFNA8, KDM5A, KLF2, LGMN, MAP3K14, MDM2, MDM4, MIB2, MICU1, MYCN, PAQR3, PPARG, PRKCA, QSOX1, SIRT3, SLC39A7, SMG9, SMPD1, SNX5, STING1, TOR2A, TRIM21, TRIM46, WWTR1, YTHDC2
Column: 12920_2024_2011_MOESM1_ESM.pdf-7-SNCA

Genes (41): ABCC9, ACKR1, ADGRG3, ALK, ALOX5AP, ASPNAT, C5, CHN1, COL4A5, DHCR24, EGR3, EPHA4, F10, FUT1, GPR34, HIGD1B, HMOX1, KANK4, KIF19, KLHL25, LHX4, MGAT3, MPEG1, NEURL1B, NRARP, OR51E1, POU2AF1, PPM1L, PTGER3, RAB3C, RGS16, SH2B2, SIRPB1, SLC44A2, SLC4A3, SLC4A7, SP6, TLR5, TPO, TRPA1, WFDC1
Column: 12920_2024_2011_MOESM1_ESM.pdf-8-TUBAL3

Genes (48): ADAM23, AKR1C1, AKR1C2, AKR1C3, CCDC6, CFL1, CIRBP, CISD1, COX4I2, CPEB1, EGR1, FADS2, FANCD2, FTH1, FTMT, GCLC, GPX4, HELLS, HSF1, HSPA5, HSPB1, KDM5C, KDM6B, KMT2D, LIFR, METTL14, MIB1, MT1G, MUC1, NDRG1, NFE2L2, NQO1, PGRMC1, PIEZO1, PML, PTPN6, RB1, SCD, SLC3A2, SLC40A1, SLC7A11, SQSTM1, SRC, STAT3, TIMP1, TRIM26, USP11, YAP1
Column: 12920_2024_2011_MOESM1_ESM.pdf-9-GJA1

Genes (44): ACE, ADAMTS5, ADGRB2, ADTRP, ANGPT1, APLP1, ATG9B, ATP8B4, CLDN5, CPLX1, DACT3, DERL3, DTX1, EPHB4, EXOC3L1, FMNL2, GALNT15, GJA4, GP1BB, GPX3, GREM1, ID1, INMT, IQSEC3, LMCD1, LPL, ME1, N4BP3, NHERF2, PHLDA3, PLBD1, PTN, PTPN22, RAET1E, RET, RNF152, SIRAL2, SLC6A8, SLURP1, SMARCD3, STK26, SYN1, TEK, VWA1
Column: 12920_2024_2011_MOESM1_ESM.pdf-10-CLEC1A

Genes (48): ACOT1, ACSL3, AIFM2, ATF2, BCAT2, BMAL1, BRD4, CA9, CAV1, CBS, CD44, CDKN1A, CHMP5, CHMP6, CISD2, DAZAP1, ENPP2, FH, FTL, FXN, FZD7, GCH1, HCAR1, ISCU, JUN, LAMP2, NF2, NFS1, NR4A1, NT5DC2, OTUB1, P4HB, PARK7, PIR, PLA2G6, PLIN2, PRDX6, PROM2, RPTOR, RRM2, SESN2, SLC16A1, SREBF1, SREBF2, SUV39H1, TMBIM4, TP63, ZFP36
Column: 12920_2024_2011_MOESM1_ESM.pdf-11-MTOR

Genes (49): ACTG2, ADAM9, ADGRB1, ARHGEF15, C3orf70, CACNA1H, CDKN1A, CETP, CLEC14A, CNIH3, CP, EGFLAM, EPHA2, EXOC3L2, FAM43A, FAM78B, FHL3, GIPC3, GRID1, HOXA4, HSPA12B, KLK4, LOC107985729, MAPK11, PARD6G, PARP15, PCDH1, PCDHB2, PLEKHG1, PLLP, PTGFR, PTPN5, QPRT, RAB38, RNF122, SCX, SIRPB2, SOX17, SPNS2, TIE1, TLR4, TLR6, TMIGD3, TNFRSF4, TPM1, TPSD1, TSPOAP1, ZDHHC11, ZNF853
Column: 12920_2024_2011_MOESM1_ESM.pdf-12-KCNJ8

Genes (51): ABHD12, AHCY, AR, ARF6, BRD2, BRD3, BRDT, CDH1, COPZ1, CP, DECR1, FNDC5, GDF15, GLRX5, IDH2, KDM3B, MTF1, NCOA3, NEDD4, NEDD4L, NOS2, NR5A2, NUPR1, PANX2, PARP1, PARP10, PARP11, PARP12, PARP14, PARP15, PARP16, PARP2, PARP3, PARP4, PARP6, PARP8, PARP9, PDSS2, PPARA, PPP1R13L, PRDX1, RELA, RNF113A, SENP1, SIAH2, STK11, TFAM, TFAP2A, TXN, USP35, VDR
Column: 12920_2024_2011_MOESM1_ESM.pdf-13-ALDH3A2

Genes (44): ABAT, ANGPT2, APOLD1, CD93, CTSW, DACT1, DIPK2B, DMPK, DNAJC12, DYSF, EFHD1, FAM162B, GOLGA8O, HEY2, KCNK5, LIF, LRRC10B, LRRC4B, M1AP, MANEAL, NGFR, NPDC1, NR4A1, OPLAH, OSM, PIK3AP1, PJVK, PLPPR4, PPEF1, PTGER1, PTPRO, RASIP1, REM1, RGPD3, SELE, SOX7, TLE2, TMC7, TMEM132B, TRAF4, TRPM6, TSPAN18, ZEB2, ZNF404
Column: 12920_2024_2011_MOESM1_ESM.pdf-14-TXNRD1

Genes (40): ADAMTS13, ADIPOQ, AKT1S1, ASAH2, BEX1, CAMKK2, CDC25A, CHMP1A, CREB1, CREB3, CREB5, DHODH, ECH1, ENO3, ETV4, EZH2, FABP4, FGF21, KDM4A, KIF20A, LCN2, MARCHF5, MEF2C, MGST1, MLST8, MPC1, PDK4, PEDS1, PPARD, PROK2, RBMS1, SIRT2, SIRT6, SOX2, SRSF9, TMSB4X, TMSB4Y, TRIB2, TYRO3, VCP
Column: 12920_2024_2011_MOESM1_ESM.pdf-15-MIR190A

Genes (43): ADAMTS4, ADAMTS8, ALDH1A1, APBA2, ATP1B2, BHMT2, BRSK1, C11orf96, DUSP2, FUCA1, GCLM, GOLGA8R, GRAMD1B, HEYL, HPGD, IGSF6, KRT17, LIPG, LMX1A, LRRC70, MMP16, MUC3A, NCF2, NES, NLRP12, OIT3, P2RX7, PCK1, PKIB, PPL, PRND, PRRG4, RASAL1, RTL3, SEMA4D, SLC16A9, SNTG2, SPEGNB, TFEC, TIMP1, TNFSF8, TUBB2B, WSCD1
Column: 12920_2024_2011_MOESM1_ESM.pdf-16-CBARP

Genes (49): ABCC5, ALB, ANGPTL7, ARRDC3, ASNS, ATP6V1G2, BNIP3, CEBPG, CISD3, DDIT3, DDIT4, DUSP1, FURIN, GALNT14, GPT2, GPX2, GSTM1, HERPUD1, JDP2, KLHDC3, KLHL24, LURAP1L, MAPKAP1, MS4A15, MT3, NCF2, OXSR1, PCK2, PRR5, PSAT1, PTGS2, RARRES2, RICTOR, SELENOS, SLC1A4, SLC7A5, SRXN1, TERT, TRIB3, TSC22D3, TUBE1, TXNIP, TXNRD1, UBC, VEGFA, VLDLR, XBP1, ZFP69B, ZNF419
Column: 12920_2024_2011_MOESM1_ESM.pdf-17-PTPN18

Genes (44): ACTA2, ADH1B, AFF3, BCAM, BDH1, C12orf75, C20orf204, CHCHD10, CLEC5A, COL7A1, CSRNP1, ECHDC3, FLT4, GALNT7, GIPR, GPA33, GSAP, GUCY1A2, HAPLN3, IL33, KYNU, LIPE, MALL, MARCHF1, MMP9, MT1M, PDE4C, PIERCE1, PLEKHN1, PTPRC, RIMS3, RTN4RL2, SEMA3C, SEMA3F, SEMA5B, SLC7A5, SOCS1, SOX18, STC2, SUGCT, TINAGL1, TMEM204, TMEM88, VWF
Column: 12920_2024_2011_MOESM1_ESM.pdf-18-DPEP2

Genes (37): AURKA, CAPG, CBR1, CXCL2, DRD4, DRD5, EIF2AK4, EIF2S1, GABPB1, HAMP, HAVCR1, HBA1, HIC1, HNF4A, HSD17B11, IL33, LRRFIP1, MAFG, MAP3K5, MMP13, NGB, NNMT, PLIN4, RGS4, RIPK1, SETD1B, SLC2A1, SLC2A12, SLC2A14, SLC2A3, SLC2A6, SLC2A8, SP1, STEAP3, STMN1, TFAP2C, YWHAE
Column: 12920_2024_2011_MOESM1_ESM.pdf-19-SNORA16A

Genes (42): ADAMTS9, ADRA2C, ANO1, APLNR, ATP1B1, BAG3, BIN2, C16orf95, CACNG8, CD300LF, CDH5, CSRP2, DDIAS, ECSCR, ELN, EMCN, ESAM, EVA1A, HBA2, HPSE, KCNE3, KCNS3, KIF26A, LSMEM2, LZTS1, MDFI, MMP1, MS4A7, MSR1, MT1E, PI16, RARRES2, SEMA7A, SH3GL2, SMCO2, SPEG, STX1A, TLR8, TM7SF2, TNN, VEGFD, XYLT1
Column: 12920_2024_2011_MOESM1_ESM.pdf-20-DEFB1

Genes (42): ACO2, ACSM5, ADCY5, ART5, BCL6B, BLNK, CD22, CD226, CELSR2, CMKLR2, CRACD, CTXN1, DAPK2, DDX43, DLEU7, EGR2, FAM167B, FGF13, FOSL1, GPC3, GPD1, GPRC5B, GUCA1A, IL1RN, MCAM, MMP15, MNDA, NALF2, NEDD9, NOS3, NUDT8, PAK3, PDE9A, SBSPON, SHC2, SUSD4, TFRC, TMEM132E, TPBGL, USP2, ZNF367, ZNF396
Column: 12920_2024_2011_MOESM1_ESM.pdf-22-CD28

Genes (45): ADGRG1, APOB, CAMK2N2, CCL19, CCL23, CCN1, CDH6, CDKN2A, CIT, CREB3L1, CYBB, CYTIP, DLGAP3, DNAJB5, FOXO6, GOT2, GPC4, GPRIN3, GYG2, H2BC5, HS3ST2, ITIH4, JAG2, KCNIP2, KCNQ4, MEST, MGAT5B, MS4A14, MTLN, NCAM1, NCF1, NKAIN4, PIPOX, PRG4, RUNDC3A, SCRG1, SLC28A3, SMOX, SPHK1, STC1, TEAD4, TNFRSF8, TRPC4, TSPAN2, VANGL2
Column: 12920_2024_2011_MOESM1_ESM.pdf-24-SIGLEC7

Genes (44): ADCYAP1R1, ADRA1D, ARHGAP20, CARD10, CASTOR2, CILP2, CLEC11A, COL17A1, CTSS, DSCAML1, EGR1, ENTPD3, ENTREP2, EPCAM, ESM1, EVI2B, FABP4, FGFBP2, FOXF2, GALNT18, GDF5, GNAO1, GPR146, GPRC5C, IGF2BP3, IGLL5, ITGB4, KRT19, MARCKSL1, MEOX1, METTL27, NALF1, POPDC2, REEP1, SCN3B, SIGLEC15, SLC44A4, SLC4A8, SYNGR1, TCIM, TFCP2L1, TMEM132A, TNFRSF12A, TRPC6
Column: 12920_2024_2011_MOESM1_ESM.pdf-26-PITX1

Genes (41): AMZ1, AOC3, ARHGAP28, ARRDC4, ATF3, CFD, CHRM4, CLUL1, CPVL, CRABP2, CXCR1, CYP1B1, DGKI, DMGDH, EFR3B, FIGNL2, FJX1, FYB1, HOXD10, ITGB8, KCNH1, KIF1C, L1TD1, LSMEM1, MMP17, MUC20, NANOS3, NCALD, NFE2, NR2F1, P2RX5, PLA2G7, PLIN4, PTCHD4, SCN1B, SMIM10L2B, STRA8, TAGLN, TASL, TGFB3, WDR17
Column: 12920_2024_2011_MOESM1_ESM.pdf-28-SLC35F4

Genes (46): AFAP1L1, AIF1L, ALCAM, ALDH3A1, AVPR1A, BRCA2, C1QTNF7, CACNA1A, CASZ1, CCDC110, CCDC116, CCM2L, CCR5, CNN1, CSRNP3, CYTL1, DACT2, DAPK1, DUOX2, ECH1, ERBB3, GABRB2, GOLGA8Q, HBA1, IL21R, IQCJ-SCHIP1, IRX6, JCHAIN, JPH4, KIF23, NOVA2, NR4A2, PLIN1, RASD1, RGPD1, SCHIP1, SCUBE1, SEZ6L, SLC6A12, SOCS3, SV2B, TDRD3, TLR7, TPR, VSIG10L2, VSTM2L
Column: 12920_2024_2011_MOESM1_ESM.pdf-30-PPP1R12B

Genes (43): ADAMTS1, AGMO, AVPR2, CCDC39, CD163, CD300H, CHRNA10, COL6A6, COXFA4L3, CPZ, DGAT2, DOC2B, EBF4, FAM180B, FOXD2, FZD9, GADD45B, GDF7, GPR68, HSD17B13, ITLN1, KCNJ2, LONRF2, LYZ, MACC1, MAL, MTARC1, NPY1R, PAQR5, RGPD2, SAMSN1, SEZ6L2, SGCA, SLC9B2, SORL1, SPON2, SPRY1, TACR1, TIMD4, TMPRSS13, USHBP1, WHRN, ZNF469
Column: 12920_2024_2011_MOESM1_ESM.pdf-32-IL2RB

Genes (37): ADAMTS14, AKAP19, ANXA3, B4GALNT4, CCDC184, CCDC3, DCLK3, DHRS9, DUSP8, ENPP4, GABRD, GATA2, HEY1, HSPB8, IL32, INHBB, LDLR, LILRA2, MATCAP2, MCOLN2, MCOLN3, MDK, MLLT11, MPZ, PILRA, PLA1A, PLK4, POSTN, PPP1R14A, RUFY4, SHANK1, SLC14A1, TENT5B, TMEM52B, TMEM92, TNFSF11, WSCD2
Column: 12920_2024_2011_MOESM1_ESM.pdf-34-SYN2

Genes (32): AKR1C1, ALDH3A2, ATF3, CDKN1A, CDKN2A, COX4I2, CP, CYBB, DUOX2, ECH1, EGFR, EGR1, FABP4, GALNT14, HBA1, HMOX1, IL33, IL6, MGST1, MT1G, NCF2, NQO1, NR4A1, PARP15, PLIN4, RARRES2, SLC7A5, SOCS1, TFRC, TIMP1, TLR4, TXNRD1
Column: 12920_2024_2011_MOESM3_ESM.pdf-0-gene

Paper: PMC11428309
